Paper: PMC6057315
Gene lists read by software from the paper's tables and supplementary files (Rummagene). Names were converted to human gene symbols, whatever the organism studied; row order is not kept.

Column: JIR2018-6709424.nxml--Gene
Caption: expression determined by these two assays were somehow comparable with some differences in magnitude (**Table 1**)  Changes in gene expression in neutrophils phagocytizing iRBCs as determined by DNA microarray analysis and qRT-PCRMicroarrayRIT2MLLT10CTSLCYGBELNSOCS3IRG1VITCISHCXCL10CD64
Genes (11): ACOD1, CISH, CTSL, CXCL10, CYGB, ELN, FCGR1A, MLLT10, RIT2, SOCS3, VIT
